Source: Rummagene, which extracts columns of genes from supplementary tables. Genes are given as human symbols even where the study used another organism, and not in the table's order.

Genes (7): CAMTA1, CDC42, CREBRF, CSRNP2, FAM199X, PAPPA, RNF138
Column: CAM4-7-6290.nxml--Gene
Caption: top 30 genes with topological features in each dimension (Figure 2). Six lncRNAs (AC004383.4, AC**1**)  Detailed information of top 30 genes in topological analysisLINC00476RP11‐477D19.2AC108142.1AC004383.4RP11‐218M22.1RP11‐159F24.1CAMTA1CREBRFRNF138CDC42FAM199XCSRNP2PAPPA

Genes (240): AGPAT5, AKIRIN2, ANKRD13C, ANKRD29, AP1S3, AP2B1, AQR, ARF3, ARIH1, ARIH2, ARL6, ATF6, ATG16L2, ATOSA, ATP5MG, BCL11A, BCL9L, BHLHE41, BLTP1, BPTF, BRAP, BRCA2, BRI3BP, C11orf24, C9orf78, CAMTA1, CCDC127, CCDC14, CDC42, CENPQ, CHD6, CHM, CHSY1, CREBL2, CREBRF, CSF1, CSRNP2, CXADR, CXCL10, DAZAP2, DCAF10, DCAF16, DCAF5, DCLRE1B, DENND11, DEPDC1B, DHX40, DIS3L2, DNAJB14, DNAJC8, DSC2, DST, EBF3, EIF4B, ELAVL1, ELK4, EPC2, ERCC4, EREG, ERF, ERP44, ESF1, ETNK1, FAM199X, FAM3C, FAM53C, FASTK, FBXO11, FBXO46, FKRP, FOXN2, FUCA1, FZD7, GALNT1, GDPD1, GNAI3, GOLIM4, GORASP2, GPD2, GRIA4, GTPBP10, HAS3, HECW2, HERC3, HEXIM1, HLA-E, HMGN5, HOMER1, HOXA7, INF2, INTS6, IP6K2, IPO13, IREB2, ITGA1, JAK2, KDM4C, KIF18B, KIF3A, KIF4A, KLF3, KLHL28, KPNA3, KPNA4, KPNA6, LARS1, LRP11, LYRM2, MAN1A2, MBLAC2, MBTD1, MCM6, MED13L, MED4, MFAP3L, MGAT4A, MIDN, MKLN1, MLXIP, MRPL42, MRPS12, MRPS22, MTCL2, MYH9, MYLIP, NAGA, NDUFB8, NDUFS1, NIBAN1, NIPSNAP3A, NSF, NT5DC1, NUCKS1, NUP133, OBI1, PAPPA, PDE7A, PDPR, PDZD11, PEX13, PGRMC1, PHLPP1, PIP4K2A, PIP4K2C, PLEKHF2, PLPBP, PMPCB, POFUT1, POLR3K, PPARGC1B, PPIA, PTAR1, PYGB, QSER1, RAB11A, RAB35, RAB3GAP2, RAD21, RC3H2, RDH11, REEP3, RFX7, RHEB, RIMS3, RMI1, RNF115, RNF138, RNF139, ROCK2, RPP25, SCYL2, SEC63, SERBP1, SERTAD2, SERTAD4, SETD7, SF3A1, SKA2, SLC12A7, SLC33A1, SLC36A1, SNTB1, SNX3, SNX8, SP1, SPATS2, SPSB1, SSU72, ST6GALNAC3, ST8SIA2, STAT3, STXBP4, SUMO2, SUPT16H, SUSD5, TAF9B, TAPBP, TBC1D15, TBC1D9, TBKBP1, TIMM23, TMEM50A, TNC, TNFRSF10D, TRIB1, TRIM23, TRIP11, TSPYL4, TUBA1A, TUSC2, UBQLN4, UBXN2B, UEVLD, USP7, VAMP4, VANGL2, VEZF1, VKORC1L1, VRK1, VSIG10, WDFY3, WWP2, WWTR1, YLPM1, YTHDF1, YWHAZ, ZBTB44, ZCCHC8, ZFP1, ZFR, ZMAT2, ZMPSTE24, ZNF280C, ZNF416, ZNF430, ZNF440, ZNF614, ZNF638, ZNHIT6, ZSCAN12
Column: CAM4-7-6290-s001.xls-lncRNA-miRNA-mRNA-Gene; CAM4-7-6290-s001.xls-Interaction-Source
Caption: new network consisted of 21 lncRNAs, 241 mRNAs and 803 edges (Figure 1; Table **S1**)  Click here for additional data file

Paper: PMC6308055
